Paper: PMC9667738
Source: Rummagene, which extracts columns of genes from supplementary tables. Genes are given as human symbols even where the study used another organism, and not in the table's order.

Column: Table_2.docx-0-Key_protein
Caption: modifications can affect angiogenesis, immune responses in TME and can further affect tumour growth (**Table S2**)  Click here for additional data file
Genes (22): SQLE NOP2 YBX1 METTL3 NSUN4 ALKBH5 IGF2BP2 YTHDC2 TRDMT1 NSUN5 YTHDF2 NSUN6 ALYREF DNMT1 OAT TRMT10C TRMT61A ALKBH1 VEGFA YTHDF1 NSUN3 TRMT61B
